Paper: PMC12397258
Gene lists read by software from the paper's tables and supplementary files (Rummagene). Names were converted to human gene symbols, whatever the organism studied; row order is not kept.

Column: 42003_2025_8708_MOESM5_ESM.xlsx-Figure_1A-TRIM_members
Genes (44): MEFV MID1 MID2 PML TRIM10 TRIM11 TRIM15 TRIM16 TRIM2 TRIM21 TRIM23 TRIM24 TRIM25 TRIM26 TRIM27 TRIM28 TRIM29 TRIM3 TRIM31 TRIM32 TRIM33 TRIM34 TRIM35 TRIM36 TRIM37 TRIM38 TRIM39 TRIM40 TRIM41 TRIM44 TRIM45 TRIM47 TRIM5 TRIM52 TRIM56 TRIM58 TRIM6 TRIM65 TRIM68 TRIM69 TRIM7 TRIM71 TRIM72 TRIM8

Column: 42003_2025_8708_MOESM5_ESM.xlsx-Figure_1B-TRIM_members
Genes (43): MID2 TRIM10 TRIM11 TRIM13 TRIM14 TRIM15 TRIM16 TRIM17 TRIM2 TRIM21 TRIM23 TRIM25 TRIM26 TRIM27 TRIM28 TRIM29 TRIM3 TRIM32 TRIM33 TRIM34 TRIM35 TRIM36 TRIM37 TRIM39 TRIM41 TRIM44 TRIM45 TRIM46 TRIM47 TRIM5 TRIM50 TRIM52 TRIM56 TRIM59 TRIM6 TRIM62 TRIM63 TRIM65 TRIM68 TRIM69 TRIM71 TRIM72 TRIM8
